Paper: PMC10894496
Gene lists read by software from the paper's tables and supplementary files (Rummagene). Names were converted to human gene symbols, whatever the organism studied; row order is not kept.

Column: 13020_2024_Article_902.nxml-Table_4-Core_target
Genes (5): ADCY6, RAPGEF3, RAP1A, STAT3, CCND1
